Paper: PMC9675819
Gene lists read by software from the paper's tables and supplementary files (Rummagene). Names were converted to human gene symbols, whatever the organism studied; row order is not kept.

Column: 41467_2022_34885_MOESM10_ESM.xls-Supplementary_Fig_11-Panel_S11a
Genes (14): STAT1, OAS1, DHX58, IFITM2, OASL, IFI44, IFIT1, CCL5, IFIT2, IFIH1, ISG15, OAS2, IFITM1, MX1

Column: 41467_2022_34885_MOESM10_ESM.xls-Supplementary_Fig_11-Panel_S11b
Genes (11): CCL5, IFIH1, ISG15, IFNB1, IFIT1, STAT1, OASL, IFIT2, IFITM1, MX1, OAS2
